Paper: PMC7820708
Gene lists read by software from the paper's tables and supplementary files (Rummagene). Names were converted to human gene symbols, whatever the organism studied; row order is not kept.

Column: DataSheet_1.docx-0-CXC_family; DataSheet_1.docx-1-CXC_family
Caption: CXCL3, CXCL12 were associated with a better relapse-free survival (RFS) ( Figure 8 and **Supplementary Table 2**)  The prognostic value of CXC family members in HNSCC patients is measured by Kaplan-Meier plotter (relapse-free survival)  Click here for additional data file
Genes (16): CXCL1, CXCL10, CXCL11, CXCL12, CXCL13, CXCL14, CXCL16, CXCL17, CXCL2, CXCL3, CXCL5, CXCL6, CXCL8, CXCL9, PF4, PPBP

Column: fonc-10-570736.nxml--Unnamed_0
Caption: cancers and their corresponding normal tissues through the Oncomine database ( Figure 1 and **Table 1**)  The significant changes of CXC-chemokine expression in transcription level between different types of HNSCC and normal tissues (oncomine)CXCL1CXCL2CXCL3CXCL5CXCL6CXCL8CXCL9CXCL10CXCL11CXCL13
Genes (10): CXCL1, CXCL10, CXCL11, CXCL13, CXCL2, CXCL3, CXCL5, CXCL6, CXCL8, CXCL9
